Source: Rummagene, which extracts columns of genes from supplementary tables. Genes are given as human symbols even where the study used another organism, and not in the table's order.

Genes (1017): PBXIP1, USP8, PLEKHG4, POLDIP2, STXBP5, GTSE1, RBM27, ACIN1, PLEKHF2, SPIDR, RANBP9, ISL2, GAPDH, CAMSAP1, YTHDC2, NELFA, SEC31A, ATG4B, RFC1, KIF1A, PAPOLA, CKB, PHLPP2, DCAF10, HOOK1, CDC42BPB, BTBD1, MAP1A, SSBP2, SMARCA5, HSPH1, ELF1, ERRFI1, CLSPN, CNOT12, CADPS2, LIN28B, PPID, DHX29, KIF11, NFIB, GGA3, LSM14B, TGS1, MAGEB6, CHAF1B, SMARCAD1, PIGW, UNK, CFAP36, LNPK, ZNF703, SPATA7, MED14, NFXL1, ZCCHC8, FIRRM, BCR, TBX18, YTHDC1, TRIM9, CDK13, PUM2, STIM1, PLEKHG3, NCAPH, HELZ, KIZ, NUFIP1, RPP25, VASH2, CLINT1, MXRA7, CUL3, PDCD2L, RFLNB, EP400, CDC42EP2, ZC3HC1, KMT2A, MLLT11, FAM53C, C2CD5, TBC1D4, PDE7A, MVB12A, EIF4G1, ALKBH5, ASAP1, MTFR1L, PHKA1, DOCK4, PDE4A, VIRMA, EIF4E2, NACA, RNF220, MINDY2, GPRIN1, DOCK7, ESPL1, PKP2, TSLIG2, RIOK2, DIS3, SLC7A6OS, KLF16, DCP1A, EMD, SCAMP3, ATG2B, RANBP2, POP4, DIP2B, TET1, EEPD1, SPAG1, DAXX, COBL, ZFHX4, AFF4, SMPD4, ALDOA, MTCL1, INVS, POLR2A, NCOA5, AUTS2, AAAS, PFKP, DCTN2, SOS1, PDPK1, CDK11B, DOK1, CREB3L2, ATR, BAZ2A, FAM120A, MTUS1, IQSEC1, PRKD3, KATNA1, ARHGEF2, DOP1A, TRAF4, SEC16A, ZNF48, RTEL1, ZC3HAV1, IRS2, DDX10, TICRR, BAD, MAP3K1, TBCEL, ACTMAP, PTBP2, EIF3B, TSSC4, PROSER2, PATL1, SERBP1, ARHGAP29, RPS6KA5, REEP3, TAF2, LIN52, AIDA, TRAK1, PTPN2, FUBP1, SUN1, NHSL3, RPS3A, RPS2, CXADR, FASN, TRMT61A, H1-3, DST, USP32, PHETA1, VAMP2, CUL4B, DACT3, DNPH1, MTDH, NOP14, KCTD5, SP2, NIBAN2, C2CD3, TRIM25, RPL24, TBCK, ASCC2, HP1BP3, ABL1, ADGRL2, PPP1R14B, SON, KMT2D, ICE2, PML, RBM7, NUP210, AKAP1, NCOR1, HDAC4, PHKA2, MOCS2, CDK12, ADNP, PTPN13, RNF8, TPI1, EML4, HDLBP, CSTF3, ARHGEF11, POLA1, STIP1, SORBS3, SNUPN, ARHGAP35, LRCH1, AMOTL2, BCAS3, SLC39A10, PAPOLG, PPP1R12C, GFPT1, ANLN, ARF1, KIFC1, ZFAND5, ZYX, NPM1, ZBTB3, MAP1B, ZNF638, MDM4, RRP15, MAP2K3, CHD4, STUB1, ERH, AGPS, RBL2, SAP30L, WASHC2A, RABGAP1, YEATS2, WDR62, CHORDC1, STBD1, GTF3C2, SNAPC4, HIRIP3, ANKRD34A, USP16, ZNF106, RNF169, ZNF608, AKT2, TK1, FOXK1, ATP2B1, ARNT, GINS2, MYCBP, STOM, YAP1, ARFGAP1, XRCC6, DNAJC19, SAMD4A, ALMS1, DTX3L, NELFB, KMT2B, MPRIP, ZIC3, RETREG2, RUNDC1, IFRD1, NCKAP5L, ARHGEF12, CSTPP1, G3BP1, TKT, ABLIM1, RIF1, ZNF462, SOX13, EPS15L1, PCF11, ZBTB21, CCNL2, TAF15, PRP4K, NFIC, CHD8, MAP3K7, TBC1D22A, ASXL2, CBX2, RRP8, SAP130, UBR5, EMSY, ZNF24, MAP3K4, LIMA1, FKBP15, MARK3, SUPT7L, PCNX1, TONSL, EPB41L2, KHSRP, PRPF8, TBC1D9B, MAP3K2, BORCS6, JPT1, PDS5B, RIPK1, KIF3A, TAX1BP1, USP20, KLC4, XRCC5, WIPF2, SETD2, UBA1, HUWE1, KRI1, MPP2, SPHK2, NUP160, ZC3H13, MAP1S, USP11, NF1, MRGBP, THOC1, HNRNPM, SDK2, TAB1, NISCH, MCPH1, SKA3, MCRIP2, USP24, PKP4, TTK, PPP1R13L, ZBTB10, IBTK, CSPP1, CHTF18, NFIX, RPS4X, ATXN7, RFX7, CDCA2, MPDZ, TNRC6C, USP10, ICE1, CDK7, DCAF5, STRAP, MRE11, DBF4, MCM9, NUP153, RSBN1L, USP36, RENBP, HNRNPAB, MTOR, MMGT1, CGGBP1, PLCG1, PALB2, ADD3, CAMKK2, BICD2, FLII, CARMIL1, KCTD12, CAMSAP3, MDC1, MKI67, CCDC43, GYS1, AKAP12, USP42, TANC1, RBM26, LSM14A, HNRNPU, DEPDC1B, RCC1, OSBPL3, AFG2A, NKX2-4, ARHGEF26, TMPO, LIN54, MELK, SNTB2, SRSF6, RANGAP1, CLCC1, STRN3, EIF2S2, POM121C, TARBP2, SYBU, PGAM1, FLNB, ASPSCR1, SND1, VAPB, TFIP11, HYCC1, EIF4G3, DYNC1I2, UBQLN4, SPAG9, RPRD1A, DDX39A, FLNA, CIC, RBM15, SUPT6H, MARCKS, HIRA, PWWP2A, CEP41, BOD1L1, UBXN6, DNTTIP2, ERF, AMOT, MED13L, MAP4, SCAF11, ZRSR2, NUP98, SSH2, SCNM1, APPL1, UTP20, HIVEP1, BZW1, DCP2, SMG9, TJP1, PI4KB, CEP72, EXPH5, DDI2, PPFIA1, WDR43, CDK5RAP2, KDM2A, FANCM, HNRNPA3, MGA, NSL1, SGPL1, NUP133, CTNNB1, SPEN, TBC1D1, TXLNG, PRKD2, CDK10, TATDN2, LEMD3, MMACHC, SEPTIN9, HACE1, RDX, IFIT3, CAMKK1, CALU, RAN, FSAF1, SCRIB, REPS1, TP53BP2, PGM1, LARP4B, RPLP2, CDC42EP1, PRCC, LRRFIP1, BRIP1, BCOR, CTCF, SENP3, CRAMP1, GRB14, RFX2, ISCU, SNAP23, MTMR3, PLEKHA5, ZBTB7B, TERF2IP, ANKRD11, STMN1, PPM1E, ERBB2, SLF2, REXO4, CDS2, LRBA, PABPC1, CLIP1, ZER1, SFT2D1, UBE4B, MAVS, RRN3, TFAP4, RPL12, CUX1, CDV3, DIDO1, PPP3CB, ANAPC1, ARFIP1, SUFU, SRRT, MSANTD3, PDLIM4, PCDH9, RIC1, HERC2, ARHGAP21, GTF2I, MIA2, SDCCAG8, MEF2D, PHACTR2, BLM, MTRR, ARHGAP12, CDK1, RBM4, RMDN3, AHCTF1, GLE1, BRSK2, FNBP1L, NOL4L, PEAK1, PACC1, JPT2, AKAP13, EIF2B1, WAC, THOC2, FERMT2, RBM23, C1QBP, CENPF, BAP1, ARHGEF17, PSMA4, AHNAK, DMAP1, DUS2, SEC63, PAXBP1, CTPS1, CEP55, FOXK2, SPTBN2, NFX1, ACLY, SRSF1, CCT2, EVL, PROSER3, COG3, RACGAP1, RAPGEF2, RBBP6, RBMS2, ALG13, CAST, BAG6, NSFL1C, CCDC88C, ILF3, ZNF318, TMEM106B, SUMO2, ATAD2, POGZ, PPIP5K2, CBL, DFFA, AKIRIN1, MAF1, UCKL1, CDCA5, CLIP4, TLE3, PBRM1, CGN, ARHGEF10, SLC4A7, EHBP1, BAHCC1, RING1, INPP5F, SCARF2, TTC28, THOC5, TMEM41B, GRK2, NONO, MYC, SLC4A2, PRKAB1, DENND5B, PHF2, WDFY1, CUL4A, GDI2, STK38, YRDC, PSMD1, MAGI3, SFSWAP, IRS4, NUFIP2, GOLGA1, BRF2, TCOF1, JPH1, FIGN, PSIP1, IQSEC2, PTK2, BCLAF1, ACBD5, GIGYF1, RPL14, NAT10, STXBP4, SRSF7, ARHGAP17, SF3B1, DLX1, MACF1, SUPT5H, KHDRBS1, LMO7, FIP1L1, DDX17, RASAL2, CPSF6, SURF6, MATR3, GPKOW, CEP170B, ZNF579, PLCD1, RALGAPB, OGA, KDM1A, MTREX, ASH1L, NEXN, MTA2, MAP3K5, SHTN1, MANEAL, ATN1, SLC46A1, JMY, CHAMP1, ROCK2, UBXN1, SACK1H, MIDEAS, CCDC9, EBAG9, GORASP2, ANKS1A, VIM, KDM3A, MAST2, RAD18, PRRC2B, AKAP11, PRKAG2, ZNF250, XPO6, SHB, PCNP, MAP7D1, FOXP1, IMMT, PLCB3, POLA2, CNNM3, RTN4, PLEKHG2, SSX2IP, TASOR, SLC1A5, TLE4, NME1-NME2, PSMF1, GREB1, ZNF629, TEX2, BARD1, RPRD2, BRD8, PRKRA, TP53BP1, STRIP2, IRAK1, LENG1, PRC1, KNOP1, MSL1, PRICKLE3, AP3B1, AAK1, HMOX1, WASHC3, RPL23A, MYBL2, DDX24, SIK3, USP21, GOLGA5, RPL31, OSBPL9, NELFE, ARID4B, ZMYM3, BRPF3, BRCA1, SMARCA4, ERCC6L, ATG16L1, SSBP3, PALM, CPSF3, DAGLB, SHKBP1, SLAIN1, SH3D19, TSC2, ESS2, HSP90AA1, LIPE, RPS6, PKN1, EIF3G, PDLIM5, RNF2, SEC22B, NEK9, MEPCE, GTPBP1, CIAPIN1, SAFB2, PPP1R13B, RPS17, ITPR3, TAB2, MTA1, IFIH1, CBARP, KMT2C, HAT1, RAPH1, SUGP1, SYMPK, INCENP, SIPA1L1, GAPVD1, TPX2, MAP7D2, ZNF460, TTBK2, LSM12, CEP170, PHC3, UBE2O, BCL7C, PACS1, GEMIN4, FOXO4, WDR20, PPP1R12A, EFHD2, MON2, EYA3, MCM2, CDCA7L, TAF12, USP28, MFAP1, ZRANB2, ZDHHC5, PRPF3, ANK3, SYTL4, POM121, PELP1, NHSL1, WRAP53, RBM20, XRN2, AFDN, R3HDM2, RREB1, PARP1, HECTD1, ZEB1, PSMA3, CCAR2, BAG3, PNISR, ADD1, GRB10, RALGPS2, RPUSD2, TRMT1L, HERC1, CDK16, PSMA1, GJA1, DLG5, RFX1, BLTP3A, SNX27, ZBTB7A, ZFHX3, CDC7, BAZ1A, MBOAT7, VPS13D, MCOLN1, MCM4, SYAP1, FHOD1, DDB1, PI4KA, PCNT, POLE4, SUGP2, DBN1, MTMR2, NAA30, MIA3, TWF1, CARHSP1, AVEN, SCML1, TTC4, PBX2, SLC38A1, CSTF2, NCOR2, TPD52L2, CNOT4, SAMHD1, NAB1, ZC3H4, PAICS, PTPN21, RPS11, SNW1, FOXP2, BACH2, TRIP11, ZNF428, RAF1, SRP72, BCL11A, ANKRD27, CLK4, PRR14L, SRRM2, ARL2, KRTCAP2, BIN1, PCYT1A, DYNC1LI2, KANSL1, HCFC1, DNAJC6, STX4, CLASP2, SIX4, ATG9A, ADRM1, IGF2BP1, OSBPL11, GPSM2, TNS3, ACSL4, ATRIP, ZNF362, CEP57, PPP1R10, DKC1, KHDC4, FBXO42, SEMA4B, SMCR8, ID4, PCDH7, EHMT2, MYL12B, INTS5, ATP7A, KIF14, PTPRF, PIAS1, CTTNBP2NL, PHACTR4, DYRK3, RC3H1, BCL9, RETREG1, TRIM56, PIK3AP1, EDC4, YY1, KIF4A, MINDY3, IQCE, BPNT1, ZNF592, BCL2L12, SSR1, BCORL1, KCTD1, PPP4R3A, PPIL2, HS1BP3, FKBP4, FBRS, SNRNP70, KIF23, MYSM1, ZNF397, PRKDC, RNF14, NIFK, HTT, NOP2, RBM33, CEBPB, SETD1A, SRRM1, LCOR, GRAMD1B, TLN1, RAD50, TRPS1, ROCK1, NR2C2, LARP1, RRP1, MAZ, FTSJ3, CCDC8, SH3BP1, PLK4, CCDC88A, ZFC3H1, HAUS6, ZNHIT2, YWHAQ, DCAF1, MSANTD2, LAMTOR1, RPS15, KDM1B, AEBP2, SLX4, PKN2, CLDN12, GEMIN7, RPAIN, MSX1, CAD, DARS1, RAB11FIP5, SALL2, PRRC2C, ARID1A, CCDC86, ITPRID2, DMXL1, OBI1, LARP1B, TMOD3
Column: mmc1.xlsx-H2O2-Gene

Genes (1069): LIPE, KMT2A, AKAP1, PAPOLA, BLM, MTUS1, HOOK1, PHETA1, RAB40C, COBL, ZBTB7B, KHDRBS1, HNRNPA3, ZNF250, ARID1A, RIOK2, ARHGEF12, NFIB, WASHC2A, USP28, MCM4, RBM26, RBBP6, DTL, CPSF3, ADD1, COG3, FOXJ2, AHCTF1, CLCC1, JMY, NELFB, HERC1, ID4, PI4KA, SAMHD1, CDKL5, ACTMAP, CUL4B, SNAP23, WRAP53, EHBP1, REPIN1, TJP1, NEXN, CLASP2, MAZ, HP1BP3, CCDC43, CDK13, SOBP, SUPT7L, SCAF11, AMOT, CCDC86, ATR, BCL7C, ZBTB3, KIF11, RING1, PUS7, KIAA1671, SHTN1, PPID, PPP1R14B, WIZ, PFKP, PROSER3, SHROOM3, CHAMP1, SUGP2, PHLDB1, CARMIL1, AAK1, ZBTB21, ZNF668, PLEKHG2, CNOT4, SRSF6, KLC2, RSBN1L, SND1, TPX2, PAICS, MVB12A, HCFC1, USP42, DNTTIP2, ZNF592, KATNA1, CTTNBP2NL, DIDO1, NCAPD3, PEAK1, SPRY3, YWHAQ, ASXL2, TMPO, TRIM9, ZNF644, NBEAL2, TAB2, RAPGEF2, POLDIP2, BAG6, GLE1, DNAJC19, ZEB1, GEMIN4, ICE1, CDK7, LRCH1, PSMF1, TONSL, THOC2, CDCA7L, USP24, MCM2, BRCA1, MGA, PAK2, NDC1, ERH, EYA3, NELFA, USP8, MATR3, STBD1, LIN28B, SPTBN2, NCOA3, TBC1D1, ZNF106, MAP2K4, FOXK2, IFIH1, SLAIN1, RPL14, ABL1, TK1, TPD52L2, CTPS1, ZNHIT2, ATXN2, ARHGEF26, TLN1, SDK2, CSTPP1, RAN, CASK, ASAP1, ZSCAN21, SMG9, RIF1, ARHGAP29, UNK, MTDH, MTA1, RFLNB, RCC1, HNRNPM, ARHGEF2, SCNM1, MPDZ, ZNF593, IBTK, PBXIP1, PRKAB1, PHC3, CRAMP1, RNF2, NISCH, ARCN1, RANBP2, HS1BP3, SPIDR, MLLT11, PIK3AP1, PROSER2, EMD, SORBS3, HIRIP3, TAF1, NAV1, IFRD1, TSLIG2, BRD8, BCLAF1, SOX13, HACE1, PTPRF, ZC3H3, FANCM, RENBP, ZNF518A, KIF20A, AUTS2, PRR12, RMDN3, MSX1, MEF2D, ARHGEF10, SSX2IP, ATN1, TASOR, LSM12, RDX, CDK12, LARP4, PSMA4, DENND4A, RPL31, DENND5B, PSMD1, WDFY1, PRPF8, RPL24, CNNM3, OSBPL9, OSBPL3, POGZ, RANBP9, LRRFIP1, SUMO2, PARD3, NIFK, SCARF2, FBRS, R3HDM2, TATDN2, ANKRD34A, HELZ, NUP133, PRRC2C, MRE11, SEC16A, BARD1, CLINT1, DACT3, ARHGAP21, DDX39A, CDC25A, SUPT20H, YEATS2, ATP7A, TAF12, INPP5F, PACS1, RPS4X, PPM1E, BZW1, KCTD5, NUP98, GRAMD1B, LIN54, NCOA2, CCDC8, PSMA1, GPSM2, ADRM1, MEPCE, USP20, CCNL2, ZNF24, EVL, WASF1, CDC42BPB, KIF14, TBX20, TBCEL, ARHGAP17, MAVS, WIPF2, IRF2BP1, CUL4A, MAP1S, KHSRP, PTPN2, USP11, RC3H1, SRRM1, HMOX1, SGO2, AFDN, CUX1, CGN, KNOP1, DUS2, CTNNB1, SOS1, ZNF362, OPHN1, LMNA, BTBD1, ATG2B, TMEM106B, PABIR1, EBAG9, TAF15, GPRIN1, RPS6KA5, TMEM41B, RRN3, BCL11A, GOLGA1, LUZP1, TARBP2, ALPL, FIRRM, GCC2, PRCC, CBLB, STIP1, TBC1D15, RANGAP1, SETD1A, CREB3L2, RBM33, LMO7, EIF3G, MTMR2, ADGRL2, ZNF787, TTC4, CDC42EP2, TRAFD1, PIP5K1A, TAB1, RRP8, DARS1, RFX7, PBK, GFPT1, MCRIP2, SYMPK, NKAP, MDM4, LRRC40, INCENP, PHACTR4, PKP4, ECT2, DLAT, ATG4B, ZC3HC1, HNRNPU, CCAR2, ALMS1, LCOR, AEBP2, KDM1A, TEX2, IQSEC1, SMPD4, UBR5, TBCK, TAF2, WASHC3, RNF8, DCP2, CDC42EP1, MAP3K7, PHKA2, POLE4, LNPK, PKP2, ADNP, KANK2, FBXO42, HIVEP1, RPS11, PRRC2B, PTK2, ANAPC1, MSANTD2, EFHD2, HIRA, PRKRA, RREB1, NHSL3, PLCL2, FUBP1, HUWE1, FKBP4, EHMT2, BICD2, CHD4, NELFE, EEF1D, CHD8, CSNK1A1, ERBB2, LENG1, MARK2, ABL2, POP4, KLF16, FNBP1L, MTREX, SLC4A2, KMT2B, AZI2, FLNB, SKA3, PWWP2A, ASCC2, MAP3K1, KRTCAP2, PIGW, AKAP10, OGA, BLTP3A, ITPRID2, SLC7A6OS, CCDC88C, CNOT12, HERC2, BAHCC1, NUP210, CHAF1B, IQCE, RPL12, NCOR1, ANLN, RBM20, INVS, YTHDC1, SNRNP70, ZNF629, TPST2, VIM, SRSF1, SF3A2, BPNT1, PALM, TNRC6C, DLG5, DYNC1LI2, SAFB2, PTPN13, NPAT, STRIP2, EML4, PCNP, MINDY3, GTF2I, PPFIA1, ASH1L, MTMR3, USP36, LIMD1, DYNC1I2, TRIP11, GTF3C2, BAG3, ATP2B1, SOWAHC, MIA3, DMXL1, SSH2, IRAK1, DAGLB, NCKAP5L, PPIL2, PHF3, MAP3K4, ZNF638, BAP1, CHEK1, PPP1R12C, ZKSCAN8, SRCAP, WDR20, PLCG1, POM121, BRPF3, UBXN6, RBM15, SIK2, STOM, DBF4, MYSM1, ACIN1, NFXL1, DCAF10, LIMA1, ROCK2, PLEKHG4, TBL1XR1, XRCC6, CENPF, CAMSAP3, SERBP1, SMARCA5, KDM1B, KCTD12, MTA2, AKIRIN2, TBC1D22A, ASPSCR1, NCOR2, PDLIM5, SLC4A7, SHB, AKAP12, ISCU, PCYT1A, PAPOLG, AGPS, MARK3, RETREG1, RRP15, MAP4, TNS3, KIF3A, RBM23, CDC25B, AP3B1, NUMA1, DMAP1, EIF2B1, NCOA5, TGS1, TRAK1, PGM1, APBA2, ARNT, ZFC3H1, FLII, DKC1, OBI1, HDAC4, EIF3B, SPEN, RAB11FIP5, YRDC, AFF4, SON, MRGBP, CAMKK1, SALL2, FOXO4, SMTN, KANSL1, RBM7, PHKA1, GORASP2, CCDC9, PTBP2, CABLES1, ZRANB2, MAP1A, CEP72, SACK1H, ZNF703, SUGP1, PPP1R12A, HYCC1, FRMD4A, ERF, PLEKHG3, RGPD8, ARHGEF11, APPL1, ALDOA, RPRD1A, FAM120A, PRR5, CALU, SPAG9, ZIC3, DCAF5, MED13L, RAD50, TOPBP1, ARHGAP35, EPN1, FLNA, ZYX, PARVB, RFX1, PAXBP1, PCDH7, TTBK2, REEP3, MED14, CORO7, USP10, PATL1, EPB41L2, SLC1A5, BAIAP2L1, LIN52, PNISR, PRPF3, RPL23A, DCP1A, JPH1, SDCCAG8, DFFA, KIF23, FCHO1, CSTF2, NEK9, TRIM25, SH3D19, MRTFA, MAP2K3, CPSF6, CSTF3, EIF4G1, TTK, SLC39A10, RPS17, LRBA, MAP3K2, RNF14, GTPBP1, SPAG5, SAP30L, HMGXB3, SHKBP1, BAZ1A, FOXP2, EIF3A, FAM135A, PACC1, CBL, ELF1, PDPK1, PNPLA6, PRRC2A, MBD1, SNW1, USP32, REXO4, RBMS2, ROCK1, TRMT1L, SCAMP3, PPP3CB, SEC22B, SURF6, RNF169, RTEL1, ZC3HAV1, CTDP1, TANC1, RPS2, TFAP4, ZMYM3, BCR, YAP1, KIF1A, PLCH1, NOP14, HNRNPAB, SEC63, SRRT, PDE4A, CREBBP, GLI3, PRKAG2, FOXK1, EDC4, IGF2BP1, TERF2IP, GEMIN7, CXADR, GRK2, RAD18, KIFC1, PRKD2, POLR2A, PCF11, CSPP1, FAM53C, NUFIP1, RRP1, SH3BP1, ARFGAP1, UBA1, BCL2L12, SUN1, KRI1, CAST, BCAS3, AKAP13, TRAF4, AHNAK, STRAP, SNAPC4, NHSL1, DOCK7, MAP9, ATXN7, TCOF1, MAST2, NFX1, CDK5RAP2, MKI67, RBL2, STXBP4, MELK, EXPH5, MAP7D2, PDS5B, FOXP1, PDLIM4, PIAS1, ATG9A, NOL4L, CEP41, ZC3H4, SF3B1, SMARCAD1, STIM1, BUB1, CEP170B, SCML1, SNUPN, DDI2, HECTD1, AURKB, ACSL4, CAPN15, TRIM56, RBM14, ICE2, SFSWAP, ESPL1, VIRMA, RBM27, ERCC6L, KANK1, MAP3K5, CHMP3, CCDC88A, FASN, PTPN21, NMD3, TP53BP2, MDC1, PPP1R14A, DCAF1, POLA1, DDX17, TCF3, CDK10, PBRM1, SLC38A1, LARP4B, MYL12B, ITPR3, UBE2O, ZNF462, GOLGA5, HAUS6, CCT2, LSM14B, EIF4EBP2, PKN2, PBX2, TPI1, SRRM2, CKB, PLEKHA5, CTCF, TEPSIN, CAD, CAMSAP1, ACLY, PRICKLE3, AFG2A, SPATA7, CTNND1, TKT, PLCB3, PRC1, GYS1, BCORL1, THOC5, RUNDC1, GIGYF1, XRCC1, RETREG2, DOK1, PRP4K, SIK3, PPP1R13L, BAZ2A, RPRD2, KIF7, CAMKK2, PRKDC, PSMC1, SPAG1, NAT10, MCPH1, PHLPP2, TBC1D4, ATRIP, PRKD3, ALG13, GRB10, PPP1R13B, CARHSP1, GAPDH, SUPT5H, MPP2, ZRSR2, SPHK2, DDX56, GTSE1, DNAJC12, SUPT6H, ISL2, TMOD3, MAGI3, ERRFI1, CIAPIN1, PCBP2, UTP20, PI4KB, TAF9B, SCRIB, NAB1, SEPTIN9, SLC46A1, NCAPH, ZNF318, RBM10, CDCA5, ZC3H13, ANKRD27, NPM1, MACF1, PELP1, PCDH9, RAI1, RPLP2, RELCH, MPRIP, RFC1, RPAIN, PUM2, NAA30, DAXX, FSAF1, HAT1, LARP1, GGA3, KLRG2, RALGAPA1, MIA2, MSANTD3, C1QBP, PML, CEP170, ZNF503, PHF2, RASAL2, TBC1D2B, HSPH1, UBE4B, NSL1, STK38, ARHGEF17, CIC, GRB14, NF1, THOC1, VAMP3, CDK1, ARHGAP12, KDM3A, ATG16L1, ZNF746, DCTN2, RPS15, NUFIP2, NOP2, FKBP15, NONO, AKAP11, NME1-NME2, TLE4, FHOD1, MTOR, CLIP1, CEBPB, ZDHHC5, CHTF18, MAP1B, KLC4, SYBU, CDV3, GBF1, SENP3, RBM4, STXBP5, UBXN1, H1-3, ACBD5, PHACTR2, RACGAP1, REPS1, NCBP1, MBOAT7, JPT1, FERMT2, ILF3, YY1, ITSN2, RIPK1, CFAP36, MARCKS, MINDY2, LAMTOR1, TSSC4, IFIT3, AAAS, TSC2, SUFU, STX4, PDE7A, ZNF397, ARHGAP11A, MAP7D1, OSBPL11, SLF2, PGAM1, ZFHX3, LSM14A, ATAD2, TTC28, DNPH1, TAX1BP1, TBC1D22B, CDK16, INTS5, DLX1, NUP35, MON2, ESS2, SEC31A, SMARCA4, KANSL3, IRS4, DIP2B, TFIP11, CBARP, PALM2AKAP2, BACH2, RTN4, ZNF239, CDCA2, CEP57, SFT2D1, SIX4, ARID4B, EIF2S2, DHX29, BORCS6, CDC25C, PPP1R10, MAF1, AKT2, BCOR, EP400, ZNF460, CUL3, TRPS1, DOP1A, MSL1, TBC1D9B, PPP1R9B, DDX10, G3BP1, EPS15L1, ALKBH5, SSBP2, GINS2, TET1, UCKL1, UBQLN4, IRS2, RPUSD2, TICRR, RPP25, SYTL4, STRN3, CLDN12, AKIRIN1, LARP1B, ZBTB7A, ZNF579, BIN1, ABLIM1, ZBTB10, MCM9, MYCBP, PDCD2L, STMN1, STUB1, NSFL1C, NKX2-4, SRP72, USP16, CCNT2, TXLNG, NUCLEOLIN, PPP4R3A, SLX4, CRTC2, WDR62, CLSPN, GAPVD1, CLIP4, CGGBP1, MFAP1, BRF2, SIPA1L1, CDC27, POLA2, SMCR8, DEPDC1B, SPECC1L, SNTB2, INPP5J, IMMT, MMACHC, ARFIP1, RALGPS2, TECPR2, ZNF48, PRR14L, DOCK4, TP53BP1, PSMA3, GDI2, PDXDC1, EIF4H, RPS6, NFIC, MTFR1L, CDC7, ZFHX4, MOCS2, CHMP7, ZW10, ATP13A3, KDM2A, WAC, TPR, PPIP5K2, PSIP1, KMT2D, VASH2, PKN1, PLEKHF2, ZNF581, EIF4G2, FTSJ3, FIP1L1, EMSY, MYC, VPS13D, NUP153
Column: mmc1.xlsx-IR-Gene

Genes (1047): PARD3, ANKRD27, AKAP13, PPIL2, UBXN1, PHKA2, FOXP2, SEC31A, EPB41L2, TFIP11, USP20, CHAMP1, ARFIP1, EHBP1, MYSM1, NELFE, ESPL1, ARNT, ZYX, EIF2S2, PPP1R9B, UBE4B, NCKAP5L, ATP13A3, FOXJ2, EPN1, DEPDC1B, ANLN, ZEB1, NONO, WAC, AAAS, KLC2, PPIP5K2, HAT1, EIF3A, RBM26, ISCU, NCOA5, PAK2, CDK10, KATNA1, VPS13D, KMT2A, G3BP1, FLII, PDE4A, PPP1R13B, ERH, OPHN1, PROSER3, KCTD5, MBOAT7, TWF1, ARFGAP1, KIF23, EBAG9, TRAK1, GGA1, CIC, ZNF638, ECT2, DNPH1, RBL2, NOP14, POLDIP2, RACGAP1, ZMYM3, RPLP2, TXLNG, SH3BP1, DOCK7, ZNF581, CDK1, ATG16L1, PCNP, PRPF8, USP10, MATR3, SLF2, CUX1, RANBP2, FTSJ3, MTA1, RNF169, PPID, SRRM2, FKBP15, TCOF1, NPAT, EIF4G2, RRP15, SEPTIN9, TAF12, PTBP2, UBR5, AHCTF1, GORASP2, UCKL1, ZBTB3, SF3A2, CEBPB, ADNP, JPT2, WDR43, BCL7C, RETREG1, HCFC1, TBX20, RIF1, ZDHHC5, GTSE1, CDC25C, CDK13, TSLIG2, SENP3, SRCAP, RBM7, SNW1, USP11, BLM, SAMHD1, NR2C2, NAB1, MTFR1L, INVS, AVEN, PHETA1, KIF18A, SLC4A2, CBLB, FAM120A, CEP170B, MCM4, KIAA1671, PSMF1, FOXP1, SYTL4, STIP1, WDR62, SPATS2L, MFAP1, KANSL3, FNBP1L, KCTD1, TEPSIN, VASH2, VIRMA, ZW10, RPAIN, CCDC8, STXBP4, LARP1B, RPL12, HECTD1, DOCK4, IGF2BP1, PHACTR4, PKN1, BCORL1, LSM14A, TRIP11, GBF1, ARID4B, DCAF5, PAICS, RIOK2, PCYT1A, TBC1D22B, ERCC6L, CHD8, CAPN15, IFIH1, CTPS1, JMY, MEPCE, RPRD2, RING1, NUP153, ZNF579, AZI2, MAP4, MDM4, CALU, DTX3L, NUP98, RENBP, APBA2, CDC25A, APPL1, FUBP1, MTOR, CHAF1B, ASH1L, IMMT, STIM1, FLNA, GTF2I, KDM1A, DOP1A, CLCC1, WASF1, ITPRID2, MTUS1, LIMA1, CDCA2, CSTF2, KMT2B, BARD1, MCOLN1, AGPS, ACBD5, BIN1, MCM2, TP53BP2, ZNF24, GINS2, CHMP7, NMD3, CTDP1, PRRC2C, GLE1, BORCS6, LIN52, HNRNPU, PBK, ZNF593, EP400, CSTF3, NEK9, LSM12, YTHDC1, SF3B1, MYC, SFT2D1, NUP35, NFIB, GAPVD1, WDFY1, STXBP5, RBM14, RPL14, RNF220, RCC1, MAP7D1, NCOA3, HYCC1, MAP1B, SNTB2, IFIT3, GOLGA5, EFHD2, NUP160, SHTN1, LIN28B, GRK2, PRR14L, SUGP2, C1QBP, C2CD5, RNF8, SPAG5, PRKAB1, PKP4, PI4KB, RBM20, LMNA, MYCBP2, TANC1, UBE2O, CSNK1A1, MTDH, DAXX, KIF20A, SLC39A10, SON, ZNF629, CPSF3, BCOR, POLE4, RASAL2, RPS6KA5, DENND5B, ALG13, RBBP6, MGA, MMACHC, THOC1, SUFU, MAP3K5, ALX1, FKBP4, CAD, CDK12, THOC5, TBCK, YEATS2, ZC3H13, BCR, CDC7, TBC1D2B, PSMC1, KMT2D, TAF15, RBM4, CRY2, INTS5, RREB1, ZCCHC8, PRKRA, PRKDC, SNRNP70, PBRM1, PDXDC1, SOBP, TKT, ZBTB7A, EDC4, MCPH1, ARHGAP35, ZNF397, MAP3K1, TSC2, MAST2, NCOR2, NUP133, SYMPK, KDM3A, SYAP1, NOP2, SIK2, PLEKHG3, ATXN2, TICRR, SFSWAP, MAP4K4, SRRM1, ZC3HC1, SRP72, KIF3A, PDS5B, PABPC1, NUFIP2, AKT2, SUGP1, YTHDC2, MCM9, YAP1, TAF2, BRIP1, PLEKHA5, PPP1R12A, RNF2, CREBBP, MYEF2, PLCH1, USP21, RPS2, NAV1, RALGAPA1, CAMSAP1, ZNF518A, CGN, ATXN7, RC3H1, UBQLN4, FOXK1, RELCH, MDC1, TNRC6C, DCP2, XRCC6, PALB2, HMOX1, PACS1, PROSER2, DUS2, MPP2, ASPSCR1, TTC28, CDC25B, CCAR2, BCL9, PUM2, HDAC4, ADRM1, DYNC1I2, EML4, ZNF318, LIN54, ATRIP, RPP25, SUPT7L, CTCF, CCNT2, CDC42EP1, SUPT6H, ARHGAP17, MYBL2, VIM, PARP1, LAMTOR1, PPP1R14A, CCDC86, PHLDB1, MINDY3, SPRY3, MINDY2, PRRC2B, SRRT, OGA, COBL, BAG3, NFX1, USP28, DDX56, PGAM1, ZBTB21, BAG6, FASN, RRP1, KHDRBS1, RFC1, HMGXB3, CUL3, CBARP, KANK2, IRS2, RAD18, RBM33, PSMA4, AKAP12, MAVS, IRAK1, DMXL1, AKAP1, AIDA, TOPBP1, PATL1, MKI67, MXRA7, ICE2, NKAP, KIF7, CHMP3, PACC1, HUWE1, DMAP1, KIFC1, CPEB3, PRKD1, ARL2, IRS4, PNISR, DTL, C9orf72, MAP3K2, CEP72, DFFA, MAP3K7, XPO6, ABL1, KLF16, SACK1H, RTN4, CDK7, BAP1, PPP1R14B, ZC3H4, ABLIM1, CSPP1, KRTCAP2, SPTBN2, CENPF, ASXL2, MSL1, DCTN2, ERF, LSM14B, RRN3, PPP1R13L, DARS1, CCDC43, CGGBP1, KHSRP, ZNF609, BRPF3, ZNF239, JPH1, ARHGEF11, PRKAG2, CDV3, TECPR2, DKC1, PHF3, WASHC2A, SHB, NELFA, CUL4A, DIDO1, TFAP4, SRSF1, PLEKHF2, SNUPN, PDCD2L, REPS1, SPATA7, CHD4, RPS11, RANBP9, TERF2IP, TMUB2, CTNNB1, AHNAK, HSPH1, ZNF462, ZNF106, TAX1BP1, ZNF703, CDS2, NEXN, GYS1, PCF11, PGM1, PRKD2, CDCA5, RGPD8, NCAPH, ARID1A, TTK, PHKA1, NUFIP1, FHOD1, SLC46A1, SGO2, RAB40C, RIPK1, BCL11A, UTP20, BCLAF1, ZNF668, CEP41, CCNL2, SKA3, PRRC2A, PFKP, RPL23A, ATG9A, TRAFD1, KANK1, MARK3, XRN2, AKIRIN1, ZFAND5, MRGBP, LUZP1, LEMD3, ANKRD34A, NCBP1, TK1, IBTK, SND1, PKN2, PBX2, CHTF18, MRE11, PIAS1, POM121, SPEN, SOS1, LRBA, SPECC1L, ATR, PLCG1, RANGAP1, OSBPL9, RFX7, DNTTIP2, MBD1, MLLT11, RSBN1L, NIFK, NUCLEOLIN, MAP7D2, FOXK2, ID4, CPSF6, EIF3B, MYCBP, DDI2, CDC42BPB, EXPH5, MAP9, CDK5RAP2, IFRD1, OSBPL11, AMOT, SUMO2, PSIP1, RUNDC1, SMG9, PPP4R3A, PHC3, SLC1A5, AURKB, CLINT1, DDX17, ARCN1, FANCM, IQCE, PWWP2A, SDCCAG8, SEC16A, EPS15L1, USP16, INPP5F, ITPR3, TMEM106B, ZNF644, SORBS3, PPP3CB, PSMA3, WIPF2, RBM23, PLCL2, NUMA1, ARHGAP29, SYBU, TEX2, NHSL3, PRR12, EIF4G3, CFAP36, SLAIN1, ATP7A, PSMA1, RDX, ANK3, MIA3, ZFHX4, TAF1, LRRC40, INPP5J, CDC42EP2, SEC22B, RPS4X, FAM53C, GGA3, ARHGEF17, MSX1, CDK16, EMD, TDRD3, RETREG2, AKAP10, ACLY, FIP1L1, XRCC1, SURF6, ZNF362, NFIC, PRPF3, CDC27, ZC3HAV1, TLN1, NSFL1C, PPFIA1, RAN, NCOR1, STK10, KCTD12, RPS6, ATP2A2, MPDZ, PARVB, MSANTD2, KANSL1, SNAPC4, LARP4, GTPBP1, PDPK1, TRAF4, SMTN, SMARCAD1, ZNF48, SIPA1L1, STOM, POLA1, PABIR1, WDR20, RAD50, GEMIN7, YY1, EIF2B1, FAM135A, ZBTB10, KLC4, ARHGEF12, SPHK2, PELP1, CKB, NFXL1, GFPT1, PAXBP1, NFIX, MAP1A, AEBP2, MAP2K4, PSMD1, LARP1, FIRRM, UBXN6, ARHGEF26, DYNC1LI2, FSAF1, APC, AAK1, ZNF431, CLSPN, DLX1, NDC1, PIP5K1A, CCT2, FOXO4, SUN1, ZNF503, NAT10, AFF4, TARBP2, LIPE, SEC63, COG3, SRSF6, SMARCA5, MRTFA, AKIRIN2, TRIM56, SUPT20H, BCAS3, KMT2C, ZFC3H1, EIF4G1, RBM15, ITSN1, GTF3C2, POGZ, PIGW, RAB11FIP5, NOL4L, MTMR2, SIX4, INCENP, MAP1S, CREB3L2, OSBPL3, BAHCC1, KLRG2, RFX1, NKX2-4, ALKBH5, HP1BP3, PCDH7, SSX2IP, ESS2, JPT1, SUPT5H, BTBD1, CDKL5, GIGYF1, WDFY3, TSSC4, KDM1B, MPRIP, MTA2, TBL1XR1, NME1-NME2, PPP1R10, MEF2D, ZRSR2, LIMD1, CDK11B, TTC4, ZNF746, KDM2A, ILF3, USP36, ATAD2, FBXO42, MIA2, KIF14, PCBP2, TLE4, R3HDM2, ELF1, CAMSAP3, NCOA2, SSH2, CARMIL1, ATN1, NPM1, SLC7A6OS, GDI2, MOCS2, RPL31, NF1, CXADR, ICE1, PDE7A, HS1BP3, TAB2, ABL2, FBRS, STBD1, SIK3, NSL1, PJA1, PI4KA, STMN1, FLNB, SPAG9, FRMD4A, LARP4B, VAMP3, TBC1D9B, ASCC2, GLI2, LNPK, GRB14, NUP210, ADD1, RAI1, ZNF787, PLEKHG4, TBC1D15, PDLIM5, PTPN13, RPRD1A, HNRNPAB, TMPO, ZNF460, TBC1D4, TONSL, DIP2B, TRPS1, ITSN2, CHEK1, ZFHX3, SCARF2, SDK2, TRIM25, CEP170, CCDC9, YRDC, USP8, ACIN1, SLC4A7, PTK2, BAZ2A, STRN3, STUB1, MSANTD3, CIAPIN1, SETD1A, TMOD3, NAA30, GPRIN1, RAPGEF2, TPD52L2, MARCKS, RBMS2, ACTMAP, CAMKK1, PDLIM4, ZC3H3, MED14, RRP8, PALM2AKAP2, SMARCA4, CRTC2, HTT, AFG2A, HAUS6, DCAF1, KNOP1, TNS3, REXO4, ATG2B, PCDH9, UNK, ALDOA, DOK1, HERC2, FERMT2, RNF14, TPST2, MCRIP2, AKAP11, TATDN2, TRIM9, TJP1, LENG1, CTTNBP2NL, WRAP53, LCOR, MAZ, XRCC5, PRKD3, CNOT4, AFDN, EHMT2, RTEL1, BRD8, SCAMP3, IRF2BP1, CLASP2, CDCA7L, GOLGA1, PHACTR2, PAPOLG, TAF9B, DDX39A, DLAT, SRSF7, SLC38A1, OBI1, NIBAN2, SMPD4, CAST, MARK2, HIRA, HIRIP3, CBL, GLI3, KIF1A, DCAF10, PHF2, SERBP1, DNAJC12, SAFB2, BAZ1A, CCDC88C, SCML1, SSR1, REPIN1, ATG4B, NHSL1, MTMR3, PALM, HOOK1, EEF1D, TAB1, BICD2, EIF4H, DHX29, PBXIP1, KRI1, PTPN2, ARHGAP11A, EIF3G, TPX2, USP24, CABLES1, GRB10, CNNM3, TPR, RMDN3, HIVEP1, AUTS2, HELZ, SALL2, EYA3, CRAMP1, PRP4K, POP4, ZRANB2, RBM27, THOC2, PPM1E, PKP2, SOWAHC, CARHSP1, HACE1, BAIAP2L1, BUB1, SNAP23, USP42, DLG5, ZNF250, CNOT12, LRCH1, CEP55, KIF11, RPL24, ARHGEF18, MON2, SCNM1, NISCH, RALGAPB, CLIP1, MELK, CEP57, PRC1, ISL2, PRCC, POLA2, BRCA1, DNAJC19, TPI1, TP53BP1, PHLPP2, MAP3K4, PLEKHG2, CASK, CUL4B, SHKBP1, TMEM192, DDX10, RPTOR, RALGPS2, DCP1A, TASOR, ARHGAP21, ARHGEF2, ARHGAP12, CSTPP1, H1-3, ERRFI1, NELFB, HNRNPA3, HERC1, SLX4, GAPDH, UBA1, YWHAQ, USP32, MACF1, DBF4, SPAG1, ADAR, TMEM41B, EMSY, CAMKK2, MAGI3, ZNF592, ATP2B1, ROCK1, RPUSD2
Column: mmc1.xlsx-UV-Gene

Paper: PMC13782966 (part 1 of 2)
